Paper: PMC12069894 (part 2 of 2)
Gene lists read by software from the paper's tables and supplementary files (Rummagene). Names were converted to human gene symbols, whatever the organism studied; row order is not kept.

Column: mmc2.xlsx-12_Down-Gene
Genes (526): ABCA2 ABHD11 ABO ACBD4 ACCS ACE ACP3 ACSS2 ACTA1 ACTC1 ACTN4 ADAM8 ADAMTS5 ADAMTSL1 ADAMTSL5 ADCY8 ADGRD1 ADGRF3 ADGRG6 ADRB1 ADSS1 AGBL2 AGBL3 AHI1 AHNAK AJAP1 AJM1 AJUBA AKAP5 ALDH3A2 ALKAL2 ALOX12 ALS2CL AMOTL2 ANKRD1 ANKRD29 ANKRD33B ANKRD6 ANXA2 ANXA3 APCS APELA APLN APOBEC3B APOL2 AQP4 ARAP2 ARHGAP23 ARHGAP24 ARHGAP8 ARMH1 ARRDC4 ARSJ ASPDH ATF7IP2 ATP12A AZIN2 B3GALT5 BCAS4 BDKRB1 BFAR BICC1 BICDL2 BIRC3 BLNK BMP2 BNIP5 C12orf75 C1orf116 C2orf72 CA7 CA8 CABCOCO1 CALD1 CAPG CAPN13 CAPRIN2 CARD11 CBLC CCDC141 CCDC148 CCDC183 CCDC24 CCDC68 CCL2 CCN1 CCN2 CD96 CDKL5 CDR2 CDS1 CDX2 CEBPD CEMIP CFAP91 CFAP95 CHAD CHCHD6 CIMAP1B CLDN10 CLDN11 CLDN4 CLDN9 CNGA1 CNKSR1 CNN1 CNTNAP2 COL28A1 CPM CREB5 CRYL1 CSRP1 CTF1 CTXND1 CX3CL1 CXCL1 CXCL6 CXCL8 CYP26B1 DAB2 DCHS2 DCST2 DDX60 DENND2D DEUP1 DGKI DIAPH3 DLC1 DLG2 DMBT1 DMRTC1B DNAH5 DNAH8 DNM1 DPF3 DRC1 DSCAML1 DTNA DTX3L DUSP9 EBF4 ECHDC3 EDN1 EEPD1 EFHC2 ELF5 EMILIN2 ENC1 ENOX1 ENTPD2 ENTPD3 ENTPD8 ENTREP2 EPB41L1 EPHA2 EPS8L1 ERP27 EXD3 EXPH5 FAM110C FAM156A FAM47E FBXL16 FERMT1 FGD3 FGFR3 FILIP1 FILIP1L FLNB FLT1 FNDC11 FPGT-TNNI3K FRMD4B FYB2 FZD8 GABBR1 GABRB1 GALNT15 GAS7 GCNT4 GCOM1 GDA GIPR GLP1R GNAL GOLGA6L9 GOLGA8B GPR83 GRID2IP GRIN3B GRM3 GSAP GSDMD GSTM1 GSTM2 GSTM4 GSTT2B HABP4 HDAC10 HEG1 HES4 HHIPL1 HOXA3 HS3ST5 HSF4 HSFX1 HSPB8 HYI ID1 ID2 ID3 ID4 IFIH1 IFITM1 IFITM2 IFITM3 IGSF5 IL17RC IL18 IL1R1 IL32 INCA1 IRF9 ISG15 ISX ITGB6 JAK3 JCAD JDP2 JPH2 KANK4 KCNA5 KCNJ3 KCNJ8 KCNT2 KIAA0040 KIFC3 KIRREL1 KLF10 KLF2 KLHL5 KRT18 KRT8 L1TD1 L3MBTL1 LAMA5 LATS2 LAYN LDB3 LENG8 LEPR LGALS8 LGI2 LIMS2 LIN7B LMCD1 LMOD1 LOXL1 LPIN3 LRP11 LRRC7 LTB LTBP4 MAFK MAGI1 MAN1C1 MAOA MAP3K1 MAP3K20 MAP3K8 MBNL2 MCU METTL27 MID1 MMP24 MMRN2 MNMIP1 MRM1 MSRB3 MTNR1A MYBPC3 MYCN MYEOV MYL9 MYLK MYO15B MYO18B MYO1B MYO1C MYO7A MYOZ1 MYRF N4BP2L1 NAPEPLD NBPF10 NBPF14 NCMAP NDP NEMP2 NEXMIF NEXN NFAM1 NFATC2 NMI NNMT NOG NOTCH2NLA NOTCH2NLB NOTCH2NLC NOTCH2NLR NOXA1 NPPB NPR1 NR1H4 NRBP2 NT5C2 NT5M NUAK1 NUAK2 NXPH2 OAS3 OLFM4 OPLAH OPTN OR2I1 OTOG OXTR P3H2 PAQR9 PARP14 PARP9 PAWR PCGF5 PCOLCE PDE1C PDGFB PDLIM1 PDLIM4 PDLIM7 PDZD7 PGGHG PHLDB2 PHRF1 PIEZO1 PIK3AP1 PIM1 PIP5KL1 PJVK PKDCC PKMYT1 PKP4 PLEKHG6 PLEKHH2 PLEKHN1 PLSCR4 PLXNA1 PLXND1 PNISR POGLUT3 PPEF1 PPM1J PPP1R10 PPP1R13L PPP2R3B PRAG1 PRIMA1 PRKN PROCA1 PROSER2 PRR5-ARHGAP8 PRRT1B PRRT2 PRSS22 PTGES3L-AARSD1 PXDC1 PYROXD2 RAB11FIP1 RAB31 RAPGEF5 RASGEF1B RBP5 RBP7 RBPMS RCAN1 RCCD1 RFTN1 RGL4 RHBDF1 RHPN2 RIMS3 RIPPLY3 RNF207 ROBO3 ROM1 RRAS RSAD2 RTL9 RUNX2 RYR3 SAMD11 SAMD4A SAXO2 SAXO4 SCIN SCNN1B SCNN1G SEMA3B SEMA6D SFXN3 SGK2 SGMS2 SH2D3A SHANK2 SHANK3 SHROOM3 SLC16A5 SLC17A3 SLC17A4 SLC17A8 SLC20A2 SLC22A10 SLC25A27 SLC25A35 SLC26A9 SLC2A3 SLC34A3 SLC41A2 SLC45A3 SLC5A9 SLC6A14 SLC6A20 SLC9B1 SLCO2A1 SMAD7 SMPD3 SNCAIP SOCS3 SOWAHA SP100 SP110 SPAG4 SPATA6L SPIB SPMIP8 SPRY3 SPTSSB SSPN SSUH2 ST3GAL5 ST3GAL6 STAP2 STAT1 STAT4 STAT5A STOM SULT1A2 SULT1C4 SV2B SVIL SYDE2 SYNPO TACC1 TACSTD2 TAGLN TAPBP TBX20 TBX6 TEAD4 TGFB1I1 THBS1 TLL1 TMC5 TMEM121 TMEM184A TMEM185A TMEM200B TMEM225B TMEM229B TMEM265 TMEM74B TMPRSS3 TNFAIP2 TNFRSF12A TNFRSF21 TNFRSF9 TNFSF10 TNFSF15 TNFSF4 TNNC1 TPM1 TPTEP2-CSNK1E TRAF1 TRANK1 TRIM27 TRIM3 TRIM45 TRPC1 TRPC4 TRPV6 TSPAN2 TTC21A TTLL3 TUBB6 TXNIP UNC13C UNC5B UNC5CL USH1C USP2 VCL VMAC VSIR WDR86 WNT16 WNT2B WTIP WWC2 XYLT1 YBX2 ZBTB47 ZDHHC11B ZHX1-C8orf76 ZNF367 ZNF536 ZNF704 ZNF83

Column: mmc2.xlsx-12_Down-symbol
Genes (564): ABCA2 ABHD11 ABO ACBD4 ACCS ACE ACP3 ACSS2 ACTA1 ACTC1 ACTN4 ADAM8 ADAMTS5 ADAMTSL1 ADAMTSL5 ADCY8 ADGRD1 ADGRF3 ADGRG6 ADRB1 ADSS1 AGBL2 AGBL3 AHI1 AHNAK AJAP1 AJM1 AJUBA AKAP5 ALDH3A2 ALKAL2 ALOX12 ALS2CL AMOTL2 ANKRD1 ANKRD29 ANKRD33B ANKRD6 ANXA2 ANXA3 APCS APELA APLN APOBEC3B APOL2 AQP4 ARAP2 ARHGAP23 ARHGAP24 ARHGAP8 ARMH1 ARRDC4 ARSJ ASPDH ATAT1 ATF7IP2 ATP12A AZIN2 AZU1 B3GALT5 BAG6 BCAS4 BDKRB1 BFAR BICC1 BICDL2 BIRC3 BLNK BMP2 BNIP5 C12orf75 C1orf116 C2orf72 CA7 CA8 CABCOCO1 CALD1 CAPG CAPN13 CAPRIN2 CARD11 CBLC CCDC141 CCDC148 CCDC183 CCDC24 CCDC68 CCL2 CCN1 CCN2 CD96 CDC42EP5 CDKL5 CDR2 CDS1 CDX2 CEBPD CEMIP CFAP91 CFAP95 CFB CFD CHAD CHCHD6 CIMAP1B CLDN10 CLDN11 CLDN4 CLDN9 CLIC1 CNGA1 CNKSR1 CNN1 CNTNAP2 COL28A1 CPM CREB5 CRYL1 CSRP1 CTF1 CTXND1 CX3CL1 CXCL1 CXCL6 CXCL8 CYP26B1 DAB2 DCHS2 DCST2 DDAH2 DDR1 DDX60 DENND2D DEUP1 DGKI DIAPH3 DLC1 DLG2 DMBT1 DMRTC1B DNAH5 DNAH8 DNM1 DPF3 DRC1 DSCAML1 DTNA DTX2 DTX3L DUSP9 EBF4 ECHDC3 EDN1 EEPD1 EFHC2 ELF5 EMILIN2 ENC1 ENOX1 ENTPD2 ENTPD3 ENTPD8 ENTREP2 EPB41L1 EPHA2 EPS8L1 ERP27 EXD3 EXPH5 FAM110C FAM156A FAM47E FBXL16 FERMT1 FGD3 FGFR3 FILIP1 FILIP1L FKBPL FLNB FLT1 FNDC11 FPGT-TNNI3K FRMD4B FYB2 FZD8 GABBR1 GABRB1 GALNT15 GAS7 GCNT4 GCOM1 GDA GIPR GLP1R GNAL GOLGA6L9 GOLGA8B GOLGA8J GOLGA8N GPI GPR83 GRID2IP GRIN3B GRM3 GSAP GSDMD GSTM1 GSTM2 GSTM4 GSTT2B HABP4 HCN3 HDAC10 HEG1 HES4 HHIPL1 HLA-DQA1 HOXA3 HS3ST5 HSF4 HSFX1 HSPB8 HYI ID1 ID2 ID3 ID4 IFI27L2 IFIH1 IFITM1 IFITM2 IFITM3 IGSF5 IL17RC IL18 IL1R1 IL32 INCA1 IRF9 ISG15 ISX ITGB6 JAK3 JCAD JDP2 JPH2 KANK4 KCNA5 KCNJ3 KCNJ8 KCNT2 KIAA0040 KIFC3 KIRREL1 KLF10 KLF2 KLHL5 KRT18 KRT8 L1TD1 L3MBTL1 LAMA5 LATS2 LAYN LDB3 LENG1 LENG8 LEPR LGALS8 LGI2 LIMS2 LIN7B LMCD1 LMNTD2 LMOD1 LONRF1 LOXL1 LPIN3 LRP11 LRRC7 LTB LTBP4 MAFK MAGI1 MAN1C1 MAOA MAP3K1 MAP3K20 MAP3K8 MARCHF8 MARF1 MBNL2 MCU METTL27 MID1 MMP24 MMRN2 MNMIP1 MOAP1 MRM1 MSRB3 MTNR1A MYBPC3 MYCN MYEOV MYL9 MYLK MYO15B MYO18B MYO1B MYO1C MYO7A MYOZ1 MYRF N4BP2L1 NAIP NAPEPLD NBPF10 NBPF14 NCMAP NDP NEMP2 NEXMIF NEXN NFAM1 NFATC2 NMI NNMT NOG NOTCH2NLA NOTCH2NLB NOTCH2NLC NOTCH2NLR NOXA1 NPPB NPR1 NR1H4 NRBP2 NT5C2 NT5M NUAK1 NUAK2 NXPH2 OAS3 OLFM4 OPLAH OPTN OTOG OXTR P3H2 PAQR9 PARP14 PARP9 PAWR PCGF5 PCOLCE PDE1C PDGFB PDLIM1 PDLIM4 PDLIM7 PDZD7 PGGHG PHLDB2 PHRF1 PIEZO1 PIK3AP1 PIM1 PIP5KL1 PJVK PKDCC PKMYT1 PKP4 PLEKHG6 PLEKHH2 PLEKHN1 PLSCR4 PLXNA1 PLXND1 PNISR POGLUT3 PPEF1 PPM1J PPP1R10 PPP1R13L PPP1R18 PPP2R3B PPP4R4 PPT2 PRAG1 PRIMA1 PRKN PROCA1 PROSER2 PRPF31 PRR5-ARHGAP8 PRRT1B PRRT2 PRSS22 PTGES3L-AARSD1 PXDC1 PYROXD2 QTGAL RAB11FIP1 RAB31 RAPGEF5 RASGEF1B RBP5 RBP7 RBPMS RCAN1 RCCD1 RFTN1 RGL4 RHBDF1 RHPN2 RIMS3 RIPPLY3 RNF207 RNF39 ROBO3 ROM1 RRAS RSAD2 RTL9 RUNX2 RYR3 SAMD11 SAMD4A SAXO2 SAXO4 SCIN SCNN1B SCNN1G SDCCAG8 SEMA3B SEMA6D SFXN3 SGK2 SGMS2 SH2D3A SHANK2 SHANK3 SHROOM3 SLC16A5 SLC17A3 SLC17A4 SLC17A8 SLC20A2 SLC22A10 SLC25A27 SLC25A35 SLC26A9 SLC2A3 SLC34A3 SLC39A4 SLC41A2 SLC45A3 SLC5A9 SLC6A14 SLC6A20 SLC9B1 SLCO2A1 SMAD7 SMPD3 SNCAIP SOCS3 SOWAHA SP100 SP110 SPAG4 SPATA6L SPIB SPMIP8 SPRY3 SPTSSB SSPN SSUH2 ST3GAL5 ST3GAL6 STAP2 STAT1 STAT4 STAT5A STOM SULT1A2 SULT1C4 SV2B SVIL SYDE2 SYNPO TACC1 TACSTD2 TAGLN TAP1 TAP2 TAPBP TBC1D3K TBX20 TBX6 TC2N TEAD4 TGFB1I1 THBS1 TLL1 TMC4 TMC5 TMEM121 TMEM184A TMEM185A TMEM200B TMEM225B TMEM229B TMEM265 TMEM74B TMPRSS3 TNFAIP2 TNFRSF12A TNFRSF21 TNFRSF9 TNFSF10 TNFSF15 TNFSF4 TNNC1 TPM1 TPTEP2-CSNK1E TRAF1 TRANK1 TRIM27 TRIM3 TRIM45 TRPC1 TRPC4 TRPV6 TSPAN2 TTC21A TTLL3 TUBB6 TXNIP UBD UNC13C UNC5B UNC5CL USH1C USP2 VASN VCL VMAC VSIR WDR86 WNT16 WNT2B WTIP WWC2 XYLT1 YBX2 ZBTB47 ZDHHC11B ZHX1-C8orf76 ZNF367 ZNF536 ZNF704 ZNF83

Column: mmc2.xlsx-24h_Up-Gene
Genes (424): ABCA8 ABCC8 ADAMTS9 ADCY1 ADD2 ADH1A ADH1B ADH6 ADORA1 AFM AGMAT AGR2 AGR3 AMACR AMZ1 ANGPT2 ANGPTL2 ANKRD65 ANO7 ANTXR1 ANXA6 AP3B2 APOA2 APOB ARC ARHGAP9 ARK2C ASB4 ASCL1 ASCL2 ASIC4 ASS1 ATF3 ATL1 ATOH1 ATOH7 ATOH8 ATP1A2 ATP2A3 BAALC BARX1 BEX5 BMP3 BMP7 BTBD17 BTN1A1 C11orf87 C1QL1 C1QL3 C7 C9orf152 CABLES1 CABP7 CACNA2D1 CADM3 CALHM4 CAPN6 CARTPT CAVIN2 CBFA2T3 CBLN1 CCDC110 CCDC152 CD200 CDC25B CDCP1 CDH10 CDH22 CDH7 CDK5R2 CELA3A CELA3B CHAC2 CHGB CHRM3 CHRNA3 CHRNA5 CHRNB2 CHRNB4 CHST11 CHST13 CHST5 CIROZ CKMT1B CLCA1 CLDN2 CLEC14A CLPS CMSS1 CMYA5 CNIH2 CNR1 COL13A1 COL16A1 COL4A4 CORO2B CPS1 CPVL CRACDL CRH CSMD1 CXCR4 CYP19A1 CYRIA DCX DDC DDN DIO3 DISP2 DISP3 DLL1 DLL3 DLL4 DNAJC12 DOCK10 DPEP1 DPF1 DPYSL5 DRAXIN DRD2 ECEL1 EDAR EGR1 EGR3 EIF5AL1 ELAPOR1 ELAVL2 ELK3 EMX1 ENHO ENPP2 EPHA8 EPHB3 ESAM EYA2 FAM111B FAM222A FAM3B FAM43B FBLN2 FER1L6 FFAR2 FMOD FOXRED2 FZD9 GABRB2 GADD45G GAL3ST3 GALR2 GC GCK GCNT1 GDAP1 GFI1 GGT5 GJA4 GJC2 GMDS GMPR GNG4 GPR142 GPRIN1 GRM4 GUCA2A GUCA2B H2BC11 H2BC8 H4C11 H4C5 HAS2 HAS3 HECW2 HEPACAM2 HES6 HMCN1 HMGCS1 HMGCS2 HOXA5 HOXC5 HRH1 HS6ST3 HSPA6 HTR1D HYPK IFI30 IGFBP1 INHBB INSIG1 INSM1 IRS4 IRX3 IRX5 ITGA9 KCNB2 KCNF1 KCNH5 KCNJ11 KCNJ5 KCNK16 KCNK17 KCNN1 KCTD12 KCTD14 KIAA1549L KIF19 KIF26B KIT KLF4 KLHL14 KLHL32 LDB2 LGR5 LMO3 LMX1B LRFN5 LRRN3 LY6G5C LYZ MAP2K6 MBNL3 MCM2 MDGA2 MECOM MEX3B MFAP4 MKRN3 MON1A MSMB MT1F MT1X MT2A MTARC1 MYB MYC NALF2 NCAM1 NCR3LG1 NEFH NEUROD1 NEUROG3 NFE2 NFE2L3 NHS NIBAN1 NKAIN1 NKAIN2 NKAIN4 NKD1 NKX2-2 NLGN1 NME1 NNAT NOL4 NOS2 NOSTRIN NPC1L1 NPFFR2 NPPC NPTX1 NPY1R NPY5R NT5E OCA2 OLFML2B OLFML3 OPRK1 OR51E1 OSR1 PABPC5 PADI2 PAPPA2 PAX4 PCDH19 PCP4 PCSK1 PCSK2 PDE11A PDGFRL PDK4 PDZRN3 PERCC1 PGA5 PHYHIPL PIR PIRT PLA2G3 PLAAT5 PLIN2 PLPPR1 PNMA6A POPDC3 POU3F1 PPP1R14C PPY PRDM8 PRKG2 PTGDR2 PTGER2 PTHLH PTPRO PTPRT PYGM PYY QRFP RAB26 RAB33A RAB39A RAPGEF4 RASA4B RASD2 RASGRP1 RASSF2 RCOR2 REG3A REG4 RELN RET RFX6 RGN RGS16 RGS4 RGS5 RHOH RHOJ RIMBP3 RIMKLA RIMS4 RNLS RPP25 RTN1 SCG2 SCG5 SCN1B SELPLG SEPTIN3 SERPINI1 SEZ6L SGCD SGPP2 SGSM1 SH3GL2 SH3RF3 SHISA3 SIM1 SKOR2 SLC14A2 SLC16A9 SLC18A1 SLC18A2 SLC25A12 SLC26A3 SLC27A2 SLC2A1 SLC38A11 SLC6A12 SLCO4A1 SLIT1 SLITRK2 SLITRK4 SMIM22 SMIM31 SMIM32 SMOC2 SMPDL3B SNX10 SORD SOWAHD SOX2 SP5 SPDEF SPRR2F SPTBN2 SST SSTR1 SSTR2 SSTR3 ST6GALNAC5 STEAP1 SULT1E1 SUSD2 SUSD5 SYNPR SYT14 SYT16 SYT3 SYT4 SYT6 TAGLN3 TBX2 TCEAL2 TCEAL5 TENT5C TFF3 TIMP3 TMED6 TMEM108 TMEM132C TMEM169 TMEM178B TMEM200A TMEM35A TMT1B TNS2 TOX TRH TRIM50 TUNAR UBE2QL1 UCHL1 UGT2B10 UGT2B7 UGT3A2 UNC5A USP18 VAV3 VGF VSTM2L VWA5B2 WNT9A XKR7 ZACN ZAP70 ZDHHC15 ZIC3

Column: mmc2.xlsx-24h_Up-symbol
Genes (431): ABCA8 ABCC8 ADAMTS9 ADCY1 ADD2 ADH1A ADH1B ADH6 ADORA1 AFM AGMAT AGR2 AGR3 AMACR AMZ1 ANGPT2 ANGPTL2 ANKRD65 ANO7 ANTXR1 ANXA6 AP3B2 APOA2 APOB ARC ARHGAP9 ARK2C ASB4 ASCL1 ASCL2 ASIC4 ASS1 ATF3 ATL1 ATOH1 ATOH7 ATOH8 ATP1A2 ATP2A3 BAALC BARX1 BEX5 BMP3 BMP7 BTBD17 BTN1A1 C11orf87 C1QL1 C1QL3 C7 C9orf152 CABLES1 CABP7 CACNA2D1 CADM3 CALHM4 CAPN6 CARTPT CAVIN2 CBFA2T3 CBLN1 CCDC110 CCDC152 CD200 CDC25B CDCP1 CDH10 CDH22 CDH7 CDK5R2 CELA3A CELA3B CHAC2 CHGB CHRM3 CHRNA3 CHRNA5 CHRNB2 CHRNB4 CHST11 CHST13 CHST5 CIROZ CKMT1B CLCA1 CLDN2 CLEC14A CLPS CMSS1 CMYA5 CNIH2 CNR1 COL13A1 COL16A1 COL4A4 CORO2B CPS1 CPVL CRACDL CRH CSMD1 CXCR4 CYP19A1 CYRIA DCX DDC DDN DIO3 DISP2 DISP3 DLL1 DLL3 DLL4 DNAJC12 DOCK10 DPEP1 DPF1 DPYSL5 DRAXIN DRD2 ECEL1 EDAR EGR1 EGR3 EIF5AL1 ELAPOR1 ELAVL2 ELK3 EMX1 ENHO ENPP2 EPHA8 EPHB3 ESAM EYA2 FAM111B FAM222A FAM3B FAM43B FBLN2 FCGBP FER1L6 FFAR2 FMOD FOXRED2 FZD9 GABRB2 GADD45G GAL3ST3 GALR2 GC GCK GCNT1 GDAP1 GFI1 GGT5 GJA4 GJC2 GMDS GMPR GNG4 GPR142 GPRIN1 GRM4 GUCA2A GUCA2B H2BC11 H2BC8 H4C11 H4C5 HAS2 HAS3 HECW2 HEPACAM2 HES6 HMCN1 HMGCS1 HMGCS2 HOXA5 HOXC5 HRH1 HS6ST3 HSPA6 HTR1D HYPK IFI30 IGFBP1 INHBB INSIG1 INSM1 IRS4 IRX3 IRX5 ITGA9 KCNB2 KCNF1 KCNH5 KCNJ11 KCNJ5 KCNK16 KCNK17 KCNN1 KCTD12 KCTD14 KIAA1549L KIF19 KIF26B KIT KLF4 KLHL14 KLHL32 LDB2 LGR5 LMO3 LMX1B LRFN5 LRRN3 LY6G5C LYZ MAP2K6 MBNL3 MCM2 MDGA2 MECOM MEX3B MFAP4 MKRN3 MON1A MSMB MT1F MT1X MT2A MTARC1 MTCL3 MUC6 MYB MYC NAIP NALF2 NCAM1 NCR3LG1 NEFH NEUROD1 NEUROG3 NFE2 NFE2L3 NHS NIBAN1 NKAIN1 NKAIN2 NKAIN4 NKD1 NKX2-2 NLGN1 NME1 NNAT NOL4 NOS2 NOSTRIN NPC1L1 NPFFR2 NPPC NPTX1 NPY1R NPY5R NT5E OCA2 OLFML2B OLFML3 OPRK1 OR51E1 OSR1 PABPC5 PADI2 PAPPA2 PAX4 PCDH19 PCP4 PCSK1 PCSK2 PDE11A PDGFRL PDK4 PDZRN3 PERCC1 PGA5 PHYHIPL PIR PIRT PLA2G3 PLAAT5 PLIN2 PLPPR1 PNMA6A POPDC3 POU3F1 PPP1R14C PPY PRDM8 PRKG2 PTGDR2 PTGER2 PTHLH PTPRO PTPRT PYGM PYY QRFP RAB26 RAB33A RAB39A RAPGEF4 RASA4B RASD2 RASGRP1 RASSF2 RCOR2 REG3A REG4 RELN RET RFX6 RGN RGS16 RGS4 RGS5 RHOH RHOJ RIMBP3 RIMKLA RIMS4 RNLS RPP25 RTN1 SALL3 SCG2 SCG5 SCN1B SELPLG SEPTIN3 SERPINI1 SEZ6L SGCD SGPP2 SGSM1 SH3GL2 SH3RF3 SHISA3 SIM1 SKA1 SKOR2 SLC14A2 SLC16A9 SLC18A1 SLC18A2 SLC25A12 SLC26A3 SLC27A2 SLC2A1 SLC38A11 SLC6A12 SLCO4A1 SLIT1 SLITRK2 SLITRK4 SMIM22 SMIM31 SMIM32 SMOC2 SMPDL3B SNX10 SORD SOWAHD SOX2 SP5 SPDEF SPRR2F SPTBN2 SST SSTR1 SSTR2 SSTR3 ST6GALNAC5 STEAP1 SULT1E1 SUSD2 SUSD5 SYNPR SYT14 SYT16 SYT3 SYT4 SYT6 TAGLN3 TBX2 TCEAL2 TCEAL5 TENT5C TFF3 TIMP3 TMED6 TMEM108 TMEM132C TMEM169 TMEM178B TMEM200A TMEM35A TMT1B TNS2 TOX TRH TRIM50 TUNAR UBE2QL1 UCHL1 UGT2A3 UGT2B10 UGT2B7 UGT3A2 UNC5A USP18 VAV3 VGF VSTM2L VWA5B2 WNT9A XKR7 ZACN ZAP70 ZDHHC15 ZIC3

Column: mmc2.xlsx-24h_Down-Gene
Genes (682): A4GNT ABCA2 ABCB11 ABCC3 ABHD11 ABTB1 ACAN ACAP1 ACBD4 ACE ACE2 ACKR3 ACP3 ACSM2B ACSS1 ACTA1 ACTA2 ACTC1 ACTG2 ACTN4 ADAM8 ADAMTS10 ADAMTS16 ADAMTSL1 ADAMTSL5 ADCY8 ADGRA1 ADGRD1 ADGRF3 ADGRG6 ADHFE1 ADRA1D AGBL3 AGRN AHNAK AIFM3 AJAP1 AJM1 ALOX12 ALPK2 ALS2CL AMER2 ANK2 ANK3 ANKFN1 ANKH ANKRD1 ANKRD20A1 ANKRD33B ANXA2 ANXA3 ANXA9 AP1G2 APCDD1 APCS APELA APLN AQP2 AQP4 AQP5 AQP6 ARHGAP15 ARHGAP23 ARHGAP24 ARHGAP33 ARHGAP8 ARHGDIB ARHGEF10L ARHGEF17 ARSJ ASB2 ASIC1 ASPDH ATG16L2 ATP12A B3GALT5 BCL2L2-PABPN1 BDKRB1 BDKRB2 BHLHE41 BICC1 BICDL2 BLNK BMP2 BMP6 BST1 BST2 BTBD19 BTBD7 BTN3A3 C11orf52 C11orf97 C13orf42 C16orf96 C1QTNF1 C20orf203 C2orf72 CABCOCO1 CACNA1C CACNA1F CACNG6 CAGE1 CALCR CALD1 CALML4 CAPS CARD11 CARNS1 CASR CASTOR1 CATIP CAVIN1 CBLN2 CCDC148 CCDC170 CCDC180 CCDC183 CCDC187 CCDC24 CCDC68 CCN1 CCN2 CCN3 CD44 CD72 CDH23 CDX2 CEBPD CELF4 CEMIP CER1 CFAP206 CFAP70 CFAP91 CFAP95 CHAD CHD9NB CIMAP1B CLDN11 CLDN9 CLEC3A CLIC5 CNGA1 CNGB1 CNN1 CNTN4 CNTNAP2 CNTNAP3 CNTNAP3B CNTNAP3C CNTNAP5 COL11A1 COL12A1 COL23A1 COL24A1 COL25A1 COL28A1 COL5A3 COL8A1 COL9A3 COPZ2 CPED1 CPNE4 CRABP1 CRB2 CREB5 CRIM1 CSF3R CTF1 CTSS CTXND1 CUX2 CX3CL1 CXCL8 CYP26A1 CYP2E1 CYP4B1 CYS1 DAPK1 DAPL1 DCHS2 DCST1 DCST2 DDR1 DDX60 DDX60L DEF6 DENND3 DEUP1 DGKI DIAPH3 DLC1 DLG2 DMBX1 DMRTC1B DNAH10 DNAH5 DNAH8 DPF3 DPYD DRC1 DSCAML1 DTNA DUSP9 DYSF ECHDC3 EDN1 EDN3 EFEMP1 EFNA4-EFNA3 ELF4 ELF5 ENC1 ENOX1 ENTPD8 EPB41L1 EPHB6 EPN3 EPS8L1 EPS8L2 EPS8L3 EPX ERFL ERP27 ESRRG EXD3 EYA4 F2RL3 FAM156A FAM220A FAM47E FAT3 FBXL16 FGD3 FGFR3 FILIP1 FILIP1L FLNB FLNC FLRT1 FLT1 FOXD2 FOXQ1 FPGT-TNNI3K FRMD4A FSCN2 FSTL1 FYB2 FZD5 FZD8 GABBR1 GABRA2 GABRB1 GALNT15 GAS6 GATA2 GBP1 GCGR GCNT4 GDA GGT6 GIPR GLI2 GLIPR1 GLIS1 GLP1R GOLGA7B GOLGA8A GOLGA8B GOLGA8R GP1BA GPBAR1 GPR179 GPR37 GRID1 GRIK3 GRIN2A GRIN3B GRM1 GRM3 GSAP GSTM2 HAPLN2 HDAC9 HEG1 HERC3 HES4 HHIPL1 HHLA1 HKDC1 HOXB3 HPX HRG HS3ST5 HSF4 HSFX1 HSFX2 HSPG2 HYI ID1 ID2 ID3 ID4 IFI44L IFIT1 IFIT3 IFITM1 IFITM2 IFITM3 IFNE IGFBP7 IGSF23 IL11RA IL18 IL1RAPL1 IL32 IL3RA INCA1 IQCJ-SCHIP1 IQGAP3 IQSEC2 ITGB3 ITGB6 IZUMO4 JAG1 JPH2 KANK4 KCNA5 KCNC3 KCND2 KCNJ3 KCNJ8 KCNQ4 KCNQ5 KCNT2 KCTD16 KIAA0040 KIF12 KIFC2 KIFC3 KLHDC7A KLHL31 KLHL5 KNDC1 KRT13 KRT17 KRT18 KRT4 KRTAP5-1 L3HYPDH L3MBTL1 LAMA2 LAMA5 LAMP3 LAYN LCN12 LCP1 LDB3 LDLRAD2 LENG8 LEPR LGI2 LGI4 LIF LIMS2 LIPH LMOD1 LOXL4 LPIN1 LPIN3 LRRC7 LRRK1 LTB LTBP2 LY6H MAFK MAN1C1 MAOA MAP3K20 MASP2 MDGA1 MELTF MID1 MINAR1 MMP23B MMP24 MMP25 MMRN2 MNMIP1 MORN3 MROH6 MSRB3 MTMR11 MUC16 MX1 MYBPC3 MYCN MYL9 MYLK MYO15B MYO18B MYOCOS MYOF MYRF N4BP2L1 NBPF10 NCKAP5 NCMAP NDP NEURL3 NEXMIF NFAM1 NFATC2 NKPD1 NKX6-2 NNMT NOG NOL3 NOMO3 NOTCH2NLA NOTCH2NLB NOTCH2NLC NPIPA5 NPPB NPR1 NRBP2 NRIP2 NRN1L NRP2 NRTN NRXN1 NTN5 NTRK2 NUAK1 NUAK2 NXNL2 NXPH2 OAS3 ODAD1 OPTN OSBPL3 OSBPL5 OSBPL7 OTUD3 OVCH2 OXTR P2RX6 P3H2 PAQR9 PAWR PCDH7 PCSK4 PDE1C PDGFC PDGFRB PDLIM1 PDZD4 PDZD7 PERM1 PGGHG PHLDB2 PIK3IP1 PIP5K1B PIWIL4 PJVK PKDREJ PKP4 PLCL1 PLEKHA2 PLEKHG7 PLEKHM3 PLEKHN1 PLXDC1 PLXNA1 PLXNA4 PLXND1 PMP22 PNISR PNMT PPM1J PPP1R12B PRAM1 PRELID2 PROB1 PROCA1 PROX2 PRR5 PRRT1 PRRT1B PRRT2 PRSS22 PRSS35 PRSS53 PSMB3 PTPRCAP PTPRD PTPRU PTX3 PVRIG PYROXD2 RAB17 RAB31 RASGEF1B RASGRP2 RASL11A RASSF4 RASSF5 RASSF9 RBFOX1 RBP7 RBPMS RFTN1 RGL4 RHBDL3 RNF207 RNF224 ROBO2 ROM1 RRAS RTL9 RTN4RL2 RTP2 RTP4 RUNX2 RYR3 SAMD11 SAMD4A SAP25 SAXO2 SAXO4 SCART1 SCNN1B SCNN1D SCNN1G SCTR SCUBE3 SEMA3B SEMA3D SEMA5B SEMA6D SFI1 SFXN3 SH3RF2 SH3TC2 SHANK3 SHC2 SHROOM3 SLC10A1 SLC15A2 SLC16A5 SLC17A4 SLC17A8 SLC22A3 SLC22A6 SLC25A27 SLC28A3 SLC2A2 SLC2A3 SLC34A3 SLC47A1 SLC4A7 SLC5A7 SLC60A1 SLC6A20 SLC6A9 SLC7A7 SLC9A3 SLIT2 SMAD7 SMARCD3 SMLR1 SNCAIP SNED1 SORCS1 SP100 SPATA1 SPHKAP SPIN2A SPMIP8 SPOCK3 SPTSSB SSC5D SSPN SSUH2 ST3GAL5 STAG3 STAP2 STAT1 STAT4 STOM STPG3 STX1B SULT1C4 SVOPL SYNDIG1 SYNPO SYTL4 TACC1 TAGLN TAPBP TBC1D26 TBC1D3I TBX19 TBX20 TCERG1L TEAD4 TERB1 TFAP2E THBS1 THBS3 TLL1 TLN2 TM4SF4 TMEM130 TMEM178A TMEM185A TMEM200B TMEM225B TMEM229B TMEM255A TMEM265 TMEM37 TMEM63A TMPRSS3 TNFAIP2 TNFSF10 TNFSF13B TNFSF15 TNFSF4 TNNC1 TNNT2 TNS1 TPM1 TPM2 TPRG1 TRANK1 TRIM3 TRIM45 TRIM47 TRIM63 TRIM67 TRPC1 TRPC4 TRPC6 TRPV6 TSPAN12 TSPO2 TSSK1B TSSK3 TTC32 TTLL3 UNC13C UNC5B UNC5CL USH1C USP2 VAMP5 VAT1L VEPH1 VGLL1 VGLL3 VLDLR VMAC VPS28 VSIR WAS WDR27 WDR86 WDR88 WDR91 WNT16 WNT2B WWC2 XYLT1 YBX2 ZCWPW1 ZFC3H1 ZNF185 ZNF467 ZNF536 ZNF596 ZNF83

Column: mmc2.xlsx-24h_Down-symbol
Genes (710): A4GNT ABCA2 ABCB11 ABCC3 ABHD11 ABTB1 ACAN ACAP1 ACBD4 ACE ACE2 ACKR3 ACP3 ACSM2B ACSS1 ACTA1 ACTA2 ACTC1 ACTG2 ACTN4 ADAM8 ADAMTS10 ADAMTS12 ADAMTS16 ADAMTSL1 ADAMTSL5 ADCY8 ADGRA1 ADGRD1 ADGRF3 ADGRG6 ADHFE1 ADRA1D AGBL3 AGER AGRN AHNAK AIFM3 AJAP1 AJM1 ALOX12 ALPK2 ALS2CL AMER2 ANK2 ANK3 ANKFN1 ANKH ANKRD1 ANKRD20A1 ANKRD33B ANXA2 ANXA3 ANXA9 AP1G2 APCDD1 APCS APELA APLN AQP2 AQP4 AQP5 AQP6 ARHGAP15 ARHGAP23 ARHGAP24 ARHGAP27 ARHGAP33 ARHGAP8 ARHGDIB ARHGEF10L ARHGEF17 ARSJ ASB2 ASIC1 ASPDH ATG16L2 ATP12A AZU1 B3GALT4 B3GALT5 BAG6 BCL2L2-PABPN1 BDKRB1 BDKRB2 BHLHE41 BICC1 BICDL2 BLNK BMP2 BMP6 BST1 BST2 BTBD19 BTBD7 BTN3A3 C11orf52 C11orf97 C13orf42 C16orf96 C1QTNF1 C20orf203 C2orf72 CABCOCO1 CACNA1C CACNA1F CACNG6 CAGE1 CALCR CALD1 CALML4 CAPS CARD11 CARNS1 CASR CASTOR1 CATIP CAVIN1 CBLN2 CCDC148 CCDC170 CCDC180 CCDC183 CCDC187 CCDC24 CCDC68 CCN1 CCN2 CCN3 CD44 CD72 CDH23 CDX2 CEBPD CELF4 CEMIP CER1 CFAP206 CFAP70 CFAP91 CFAP95 CHAD CIMAP1B CLDN11 CLDN9 CLEC3A CLIC5 CNGA1 CNGB1 CNN1 CNTN4 CNTNAP2 CNTNAP3 CNTNAP3B CNTNAP3C CNTNAP5 COL11A1 COL12A1 COL23A1 COL24A1 COL25A1 COL28A1 COL5A3 COL8A1 COL9A3 COPZ2 CPED1 CPNE4 CRABP1 CRB2 CREB5 CRIM1 CSF3R CTF1 CTSS CTXND1 CUX2 CX3CL1 CXCL8 CYP26A1 CYP2E1 CYP4B1 CYS1 DAPK1 DAPL1 DCHS2 DCST1 DCST2 DDR1 DDX39B DDX60 DDX60L DEF6 DENND3 DEUP1 DGKI DIAPH3 DLC1 DLG2 DMBX1 DMRTC1B DNAH10 DNAH5 DNAH8 DPF3 DPYD DRC1 DSCAML1 DTNA DTX2 DUSP9 DYSF ECHDC3 EDN1 EDN3 EFEMP1 ELF4 ELF5 ENC1 ENOX1 ENTPD8 ENTREP2 EPB41L1 EPHB6 EPN3 EPS8L1 EPS8L2 EPS8L3 EPX ERFL ERP27 ESRRG EXD3 EYA4 F2RL3 FAM156A FAM220A FAM47E FAT3 FBXL16 FGD3 FGFR3 FILIP1 FILIP1L FLNB FLNC FLRT1 FLT1 FOXD2 FOXQ1 FPGT-TNNI3K FRMD4A FSCN2 FSTL1 FYB2 FZD5 FZD8 GABBR1 GABRA2 GABRB1 GALNT15 GAS6 GATA2 GBP1 GCGR GCNT4 GDA GGT6 GIPR GLI2 GLIPR1 GLIS1 GLP1R GOLGA7B GOLGA8A GOLGA8B GOLGA8N GOLGA8R GP1BA GPBAR1 GPR179 GPR37 GRID1 GRIK3 GRIN2A GRIN3B GRM1 GRM3 GSAP GSTM2 HAPLN2 HDAC9 HEG1 HERC3 HES4 HHIPL1 HHLA1 HKDC1 HLA-DMA HOXB3 HPX HRG HS3ST5 HSD17B8 HSF4 HSFX1 HSFX2 HSPA1L HSPG2 HYI ID1 ID2 ID3 ID4 IFI44L IFIT1 IFIT3 IFITM1 IFITM2 IFITM3 IFNE IGFBP7 IGSF23 IL11RA IL18 IL1RAPL1 IL32 IL3RA INCA1 IQGAP3 IQSEC2 ITGB3 ITGB6 IZUMO4 JAG1 JPH2 KANK4 KCNA5 KCNC3 KCND2 KCNJ3 KCNJ8 KCNQ4 KCNQ5 KCNT2 KCTD16 KEL KIAA0040 KIF12 KIFC2 KIFC3 KLHDC7A KLHL31 KLHL5 KNDC1 KRT13 KRT17 KRT18 KRT4 KRTAP5-1 L3HYPDH L3MBTL1 LAMA2 LAMA5 LAMP3 LAYN LCN12 LCP1 LDB3 LDLRAD2 LENG1 LENG8 LEPR LGI2 LGI4 LIF LIMS2 LIPH LMNTD2 LMOD1 LOXL4 LPIN1 LPIN3 LRRC7 LRRK1 LTB LTBP2 LY6H MAFK MAN1C1 MAOA MAP3K20 MAPK15 MARF1 MASP2 MDGA1 MELTF MID1 MINAR1 MMP11 MMP23B MMP24 MMP25 MMRN2 MNMIP1 MORN3 MROH6 MSRB3 MTMR11 MUC16 MX1 MYBPC3 MYCN MYL9 MYLK MYO15B MYO18B MYOCOS MYOF MYRF N4BP2L1 NBPF10 NCKAP5 NCMAP NDP NDST2 NEURL3 NEXMIF NFAM1 NFATC2 NKPD1 NKX6-2 NNMT NOG NOL3 NOMO3 NOTCH2NLA NOTCH2NLB NOTCH2NLC NPIPA5 NPPB NPR1 NRBP2 NRIP2 NRN1L NRP2 NRTN NRXN1 NTN5 NTRK2 NUAK1 NUAK2 NXNL2 NXPH2 OAS3 ODAD1 OPTN OSBPL3 OSBPL5 OSBPL7 OTUD3 OVCH2 OXTR P2RX6 P3H2 PAQR9 PAWR PCDH7 PCSK4 PDE1C PDGFC PDGFRB PDLIM1 PDZD4 PDZD7 PERM1 PGGHG PHLDB2 PIK3IP1 PIP5K1B PIWIL4 PJVK PKDREJ PKP4 PLCL1 PLEKHA2 PLEKHG7 PLEKHM3 PLEKHN1 PLXDC1 PLXNA1 PLXNA4 PLXND1 PMP22 PNISR PNMT PPM1J PPP1R12B PPT2 PRAM1 PRELID2 PRH1 PROB1 PROCA1 PROX2 PRR5 PRRT1 PRRT1B PRRT2 PRSS22 PRSS35 PRSS53 PSMB3 PSMB8 PTPRCAP PTPRD PTPRU PTX3 PVRIG PYROXD2 RAB17 RAB31 RASGEF1B RASGRP2 RASL11A RASSF4 RASSF5 RASSF9 RBFOX1 RBP7 RBPMS RFTN1 RGL4 RHBDL3 RNF207 RNF224 ROBO2 ROM1 RRAS RTL9 RTN4RL2 RTP2 RTP4 RUNX2 RYR3 SAMD11 SAMD4A SAP25 SAPCD1 SAXO2 SAXO4 SCART1 SCHIP1 SCNN1B SCNN1D SCNN1G SCTR SCUBE3 SEMA3B SEMA3D SEMA5B SEMA6D SFI1 SFXN3 SH3RF2 SH3TC2 SHANK3 SHC2 SHROOM3 SLC10A1 SLC15A2 SLC16A5 SLC17A4 SLC17A8 SLC22A3 SLC22A6 SLC25A27 SLC28A3 SLC2A2 SLC2A3 SLC34A3 SLC39A11 SLC47A1 SLC4A7 SLC5A7 SLC60A1 SLC6A20 SLC6A9 SLC7A7 SLC9A3 SLIT2 SMAD7 SMARCD3 SMLR1 SNCAIP SNED1 SORCS1 SP100 SPATA1 SPHKAP SPIN2A SPMIP8 SPOCK3 SPTSSB SSC5D SSPN SSUH2 ST3GAL5 ST6GALNAC6 STAG3 STAP2 STAT1 STAT4 STOM STPG3 STX1B SULT1C4 SVOPL SYNDIG1 SYNPO SYTL4 TACC1 TAGLN TAPBP TBC1D26 TBC1D3B TBC1D3I TBX19 TBX20 TC2N TCERG1L TEAD4 TERB1 TFAP2E THBS1 THBS3 TLL1 TLN2 TM4SF4 TMC4 TMEM130 TMEM178A TMEM185A TMEM200B TMEM225B TMEM229B TMEM255A TMEM265 TMEM37 TMEM63A TMPRSS3 TNFAIP2 TNFSF10 TNFSF13B TNFSF15 TNFSF4 TNNC1 TNNT2 TNS1 TPM1 TPM2 TPRG1 TRANK1 TRIM3 TRIM45 TRIM47 TRIM63 TRIM67 TRPC1 TRPC4 TRPC6 TRPV6 TSPAN12 TSPO2 TSSK1B TSSK3 TTC32 TTLL3 UNC13C UNC5B UNC5CL USH1C USP2 VAMP5 VASN VAT1L VEPH1 VGLL1 VGLL3 VLDLR VMAC VPS28 VSIR WAS WDR27 WDR86 WDR88 WDR91 WNT16 WNT2B WWC2 XYLT1 YBX2 ZCWPW1 ZFC3H1 ZNF185 ZNF467 ZNF536 ZNF596 ZNF83
